Paper: PMC11391781
Gene lists read by software from the paper's tables and supplementary files (Rummagene). Names were converted to human gene symbols, whatever the organism studied; row order is not kept.

Column: 1980-220X-reeusp-58-e20240066.nxml-Chart_2-ID
Genes (13): PSMD1 RPS13 RPS15 RPS16 RPS17 RPS18 RPS19 RPS20 RPS21 RPS23 RPS24 RPS25 RPS5
